Paper: PMC11680969
Source: Rummagene, which extracts columns of genes from supplementary tables. Genes are given as human symbols even where the study used another organism, and not in the table's order.

Column: 41598_2024_Article_76545.nxml-Table_7-ID; 41598_2024_Article_76545.nxml-Table_8-Function; 41598_2024_Article_76545.nxml-Table_9-Function; 41598_2024_Article_76545.nxml-Table_13-Function; 41598_2024_Article_76545.nxml-Table_14-Function
Genes (10): ATP5PF, F10, F11, F12, F2, F3, F5, F7, F8, F9
